Paper: PMC12402425
Gene lists read by software from the paper's tables and supplementary files (Rummagene). Names were converted to human gene symbols, whatever the organism studied; row order is not kept.

Column: jhc-12-1973.nxml-Table_2-Gene_Sympol
Genes (10): AKT1 CCND1 EGFR HIF1A JAK2 MMP9 PPARG PTGS2 SRC TERT
